Paper: PMC4558493
Gene lists read by software from the paper's tables and supplementary files (Rummagene). Names were converted to human gene symbols, whatever the organism studied; row order is not kept.

Column: cddis2015190x4.xlsx-Sheet1-gene_name
Caption: Click here for additional data file
Genes (92): NAV3 DUSP5 DLG3 STK38L NPNT SMG5 MCCC2 PCDHB9 JUN DHRS13 KIFC3 EGR3 DKK1 GLUL DICER1 UCP2 GAPDH FOXQ1 CANX NCOA4 PRDM2 PEG10 SLC22A15 POLD1 NBEA ACTB PLIN2 GCSH RP2 PTMA MAP2K5 CCNG2 PTBP1 E2F3 TMEM14A ADAM10 ATP2B4 BAZ2B LY6E SPINK6 LAPTM4B PDCD4 MEF2C TNFRSF21 PLK2 BIRC5 TMED2 TUBB3 RNF122 LAMP1 CDKN3 FUT8 PIK3R3 HNRNPL HUNK PARP1 KDM3A CCNB1 SLC2A1 METRN ACTA1 TEAD2 SIGMAR1 TMEFF1 IL6R STAM KCNQ2 MYEF2 FGF6 POU2AF1 DLGAP5 LSM2 DOCK4 NEIL3 NRP1 CHFR IL10RB SCN1B SEMG1 NEDD9 ARRB2 GPC2 MYB GYG1 CTSC ANAPC5 NR2F6 LAMB1 RBP1 BIN1 HBP1 MTARC1

Column: cddis2015190x4.xlsx-Sheet1-gene_name_1
Caption: Click here for additional data file
Genes (108): PARP1 STK38L LY6E PLXNB1 SOX9 PCDHB9 CCNB1 HBP1 KIFC3 EGFR TEAD2 ADAM10 STAM BIRC5 SCN1B DOCK4 SMG5 FOXQ1 NPNT BIN1 NRP1 GYG1 GPC2 DUSP5 RNF122 TMEM14A VASH2 KDM3A ACTB PDCD4 METRN PAM ARRB2 CHFR MLLT11 DICER1 JUN NEDD9 PPP2R1B SEMG1 UCP2 MAP2K5 HNRNPL NCOA4 RP2 AKR1B10 MTARC1 FUT8 CANX NAV3 EGR3 MCCC2 NR2F6 LAMB1 E2F3 PDGFA RANBP2 DHRS13 PLK2 GCSH FGF6 ANAPC5 SLC2A1 PTMA IL10RB CLN3 ACTA1 TMED2 LAPTM4B RBP1 IL6R POU2AF1 SIGMAR1 GLUL CREB3L1 SPINK6 GAPDH CTSC SLC22A15 MEF2C TMEFF1 SKP2 POLD1 DLG3 DLGAP5 HUNK PTBP1 FHOD3 DKK1 EFEMP1 ATP2B4 PLIN2 CDKN3 PRDM2 LAMP1 PFKFB4 KCNQ2 TNFRSF21 PIK3R3 NBEA LSM2 MYB NEIL3 BAZ2B CCNG2 TUBB3 PEG10 MYEF2

Column: cddis2015190x4.xlsx-Sheet3-gene_name; cddis2015190x3.xlsx-SOX4-Unnamed_1; cddis2015190x3.xlsx-KAT5-Unnamed_1; cddis2015190x3.xlsx-HDAC1-Unnamed_1
Caption: Click here for additional data file
Genes (109): DHRS13 SLC2A1 PAM PCDHB9 IL10RB NBEA PTMA CTSC PLK2 CDKN3 KDM3A NRP1 EGR3 TUBB3 DUSP5 PRDM2 POU2AF1 BIN1 HNRNPL MEF2C LAPTM4B PLIN2 KCNQ2 SEMG1 METRN TMEM14A CCNB1 MYB GYG1 IL6R AKR1B10 DLG3 PFKFB4 MAP2K5 MYEF2 PDCD4 BIRC5 JUN CREB3L1 POLD1 EFEMP1 NR2F6 VASH2 MTARC1 DLGAP5 SCN1B SLC22A15 E2F3 SMG5 CALD1 FHOD3 RNF122 MLLT11 CANX LSM2 GAPDH LAMB1 SKP2 PDGFA TMEFF1 EGFR PLXNB1 RBP1 SIGMAR1 FUT8 DICER1 GCSH MCCC2 KIFC3 PPP2R1B HBP1 UCP2 TMED2 CHFR PEG10 HUNK GLUL ACTB RANBP2 STAM SOX9 PARP1 PTBP1 TEAD2 GPC2 CCNG2 NPNT FOXQ1 NCOA4 PIK3R3 RP2 SPINK6 DKK1 LY6E NAV3 TNFRSF21 CLN3 NEDD9 ATP2B4 DOCK4 ADAM10 BAZ2B NEIL3 LAMP1 FGF6 ANAPC5 ACTA1 STK38L ARRB2
